Paper: PMC3320630
Source: Rummagene, which extracts columns of genes from supplementary tables. Genes are given as human symbols even where the study used another organism, and not in the table's order.

Column: pone.0034328.s007.xls-Table_S6-Unnamed_2
Caption: of the up-regulated genes (Tables 3 and S5) and down-regulated genes (Tables 4 and **S6**)  RNA transcripts that were down-regulated in the SPB placentas, relative to the STB placentas, according to the microarray data (Mann-Whitney test, adjusted by the Benjamini and Hochberg method, adjusted p<0.05; continued from Table 4).(XLS)  Click here for additional data file
Genes (102): SIK2, MED6, FBXL20, ZNF451, PITPNA, JMJD1C, VCAM1, PHIP, TNRC6B, PLK3, DLX4, LRPPRC, TRPM6, DAP3, PRXL2A, SUN1, THRAP3, THSD7A, MYO9A, NRP1, SLCO4A1, REL, BCAR3, SLC44A1, TMEM43, UBE2D3, B4GALT1, PHACTR4, ARID5B, NEK9, DLG5, EIF3B, PDPK1, ARHGAP8, CXCR4, CUX1, AKIRIN1, PPFIA1, ARHGAP42, SASH1, ATM, MKLN1, KPNA6, PRKCE, PPP6R2, GABRB1, FRZB, RHOQ, ZFR, PNISR, SLC35E1, NUDT3, CUL4A, SPTLC3, MECOM, SEPTIN11, TRIM56, NAPB, TGIF1, DUSP4, ITGA6, TTBK2, SNRK, MED13L, GATAD1, MTMR9, PPP6R3, PLAT, POGZ, CSGALNACT1, LYPLAL1, MFSD2A, ARF1, HBB, PSPC1, SVEP1, DPP8, HILPDA, SIAH1, ATXN3, HAPLN1, KLHL5, SLC35A3, SENP6, RGS5, BCL2, KIAA0232, LRRC1, CD47, MKNK1, INHBA, PTK2, CRIM1, TUT4, CYTH3, TNFRSF18, EXT1, RORA, RNF145, API5, PRKAG2, ATXN2

Column: pone.0034328.s010.xls-Table_S9-Unnamed_1
Caption: higher than this threshold, and referred them as “highly expressed” RNA transcripts (Figure 1, **Table S9**)  Transcripts that were expressed at higher levels than the PLAC4 mRNA in the SPB placenta.(XLS)  Click here for additional data file
Genes (1378): RPL5, SRI, SERINC3, NBPF10, RPS21, IER2, ARL6IP6, RGCC, DDOST, EIF3K, PCBP1, RPL13, RPL10A, CRYAB, SNAP23, THSD7A, CREG1, RPS29, RPS7, AP2M1, SGK1, RPS3A, RPL23A, ALDOA, SF3B6, RPL35, IQGAP1, TAGLN, SIAH1, LARP1, EIF3F, TSC22D2, ARPC2, TUG1, TJP1, GPBP1, RYBP, SELENOT, RSRP1, PDZD2, EIF1, PSMD6, PABPC1, PEG3, LTAP1, FOXO3, CLIC4, GRHL2, SEC31A, CAV1, SEC14L1, PHLDA2, SELENOS, SCARB1, COBLL1, SRPRA, HS3ST3B1, WFDC1, ZBTB21, CEMIP2, CEBPB, CYP11A1, MMD, TMEM106B, NOL7, ANXA6, FNDC3B, DYNLT3, GNG11, HNRNPK, FURIN, HERPUD1, KISS1, TMEM59, SPARC, TFRC, OPN3, ATP5PO, KIF5B, PSG4, CYB5R1, RPS6, PSMA4, MAFF, TCHH, ATP6V0E1, TREML2, PPP2CB, MORF4L1, PHLDB2, RPS25, SKP2, KDELR2, S100A11, CHCHD2, ALPP, CSHL1, EIF3H, SWAP70, CD164, VPS26A, HNRNPA0, GUSB, LUM, GLUL, PHYHIPL, GJC1, SERPINF1, ACTG1, DHX36, PRKAR1A, MYOF, AMD1, FBN2, OLAH, SLC7A2, NKTR, PFN1, MBNL1, IGFBP7, HPCAL1, ERVW-1, SERPINB6, SASH1, CAVIN1, RACK1, DYNC1I2, YTHDC1, RPS24, CCNL1, REXO2, NACA, MFSD1, SLC5A6, PSMA3, CLTC, FMNL2, NUFIP2, HSD17B1, APMAP, YY1, CLTA, RPS5, SNRPG, CWC15, FBXO9, NCKAP1, CTNNB1, ARID5B, TM9SF2, RPL27A, YBX1, YME1L1, PACSIN2, RHOBTB3, RPL13A, TNPO1, PTGES3, SNRPB, EIF2AK1, DEPP1, BPGM, COXFA4, PNN, ARHGAP17, BZW1, CUL3, SPCS1, PHB2, STEAP4, CRISPLD2, PALM2AKAP2, FBXO8, EIF4A3, YWHAB, LAPTM5, PNPLA8, FBN1, FOXN2, CTNND1, CCT5, IMPDH2, HNRNPDL, EPS8L1, MACROH2A1, PTBP1, ZNF703, IGF2, RAB2A, SURF4, GJA1, SARAF, PAPOLA, FERMT2, RBM23, CTSB, RRAGC, RPS9, PLAGL1, COMT, PLCL2, CDC42, EDNRB, ERLEC1, TANK, PSMG2, FUCA1, WAC, PDLIM5, RHOA, PRLR, KRT8, METTL9, TMED2, TCP1, GNG12, PTPN12, MYLIP, CDH11, NGRN, FHDC1, TOMM20, LGMN, CDV3, CALD1, ZNF655, FTH1, RPS15, CSF3R, NASP, GSE1, MMADHC, TULP4, IDO1, SOD1, MOB4, BCLAF1, RAB5A, REEP5, EEF2, USP33, TACC2, COPB1, ANXA11, TNFSF10, CD55, TUSC3, COPS5, RIOK3, SERPINB9, TNKS2, LIMA1, ZFAND5, HIBADH, IL1R1, SAR1A, EIF2A, CDH5, DPYSL2, PDIA6, H2AZ1, GCM1, GLRX, PTPRO, FHIP2A, SQSTM1, CANX, AGTR1, ETV5, HNRNPC, PRPF8, ERVH48-1, STX12, RPS16, SLC5A3, TRIR, TWIST1, RHEB, CCDC47, RDH10, MED13, GNAS, TFPI2, HNRNPD, SLC44A1, RPL12, TMED9, MPRIP, PPP6C, ZNF664, MAFK, RAB13, SLC40A1, ADM, CDC42SE1, ERBB3, NDUFA6, MAN1A2, NSG1, CD46, SRGN, ORMDL1, HMGB3, COX4I1, CDH1, CRIM1, WDR82, TEAD1, DSP, BTG3, HSD17B4, IFNGR2, MS4A4A, RSRC2, ARF1, COX7C, USO1, RDX, VGLL3, COMMD7, ADD3, CREBRF, RPL6, SLC26A2, RBX1, LRRFIP1, DAPK1, PDCD10, UBE2D3, SNX2, CTSL, REEP3, COX6B1, NIBAN2, CYP19A1, HP1BP3, TMBIM4, SRP68, CTBP1, LDHA, PSME2, TSG101, TUBA1A, SPPL2A, GLTP, ZNF331, MATN2, BMP1, POSTN, TMEM41B, RNF145, CAMSAP2, SEL1L, ANXA4, RAB31, ATP2B4, WWP1, ANK3, CCSAP, APLP2, PSG9, CSDE1, SRSF2, CCT8, UBA3, LARP4B, RPS10, SRSF5, H2BC12L, PSMD1, ASAH1, GOLGB1, PIK3C2A, LAMTOR5, MTUS1, RCN2, SLC25A3, PTPN11, GRAMD2B, CRTAP, PPARD, TMEM263, NFKBIA, RPL38, INSIG1, EXPH5, CREB3L2, TIMM17A, PKIB, GNA13, CYB5R3, RPL18, CALR, SGPP1, DUT, TMSB10, TRIOBP, S100A8, TMED5, CSRP1, PPIA, ATP5MC2, HLA-B, PRKCH, TPP1, EMC7, C7, CD200, FOSL2, ATP1A1, PAPSS2, CTDSP1, ARHGAP29, HSP90AA1, CTSA, CD163, ACTR3, SPG21, GSTA4, F13A1, DUSP1, ANAPC13, JAG1, SUB1, TRMT5, OAZ1, GOLPH3, LIN28B, CMTM6, SEMA6D, SLC2A1, H2BC5, NR3C1, HLA-C, CRH, RAB3GAP1, LMNA, RHOB, IPO7, CAP2, RPL24, STOM, TFAP2C, AHNAK, ARPP19, LUC7L3, PDK4, PICALM, ADAMTS1, PRKCZ, PITPNB, CGA, PALLD, PTP4A2, COL6A2, MAPK1, SOS2, STAU1, TMBIM6, USP47, APOD, ANXA2, RPL37A, RBM47, RPL37, FBLIM1, RANBP2, AHCYL1, HOPX, TMT1A, MTMR10, HSPA5, NUCB2, SRP14, LASP1, LNPEP, CNDP2, VCAN, UCK2, DDR1, SMG1, MXRA7, TXNIP, SP3, WTAP, ATAD1, LRRC8A, MYADM, PSMB7, RPL4, SPINT1, GLDN, RASA1, CAST, ERBB2, ACER3, KLF10, MAPK1IP1L, PLPP3, DDB1, GM2A, PERP, RPL23, AKR1B1, MT2A, PPP1CC, CIAO2A, FABP4, SRSF7, PECAM1, H2AC6, GLO1, CSH1, SPIN1, KRT7, ANXA5, RPL39, PSMC2, SNX9, UBA52, CSGALNACT1, PSG5, SOCS2, RBM5, HNRNPA2B1, GLT8D1, SLC49A4, DLC1, TPR, IGF2BP3, RPL19, DHX15, HACD3, S100A6, NDUFA12, WSB1, SUMO2, RPS8, NFAT5, JTB, TM2D3, SLC44A2, RAB6A, TBX3, FOLR1, AAK1, RPLP2, CDIPT, PGAM1, PLEKHA1, ATF3, PEG10, DCTN4, RPL30, NUP50, NSA2, CTDSP2, ACTN1, IFNGR1, KANSL3, IRF2BPL, CD93, PNPLA2, EIF5, FKBP1A, LGALS8, KLF4, CSNK1A1, SSR2, ADAM12, ID4, H2BC21, RPS15A, MYH10, RELL1, OSTC, IFITM2, DYNC1LI2, HNRNPH1, ADAM9, SLC25A5, BTF3, TRMT112, CCT2, NPM1, UQCRFS1, PCMTD2, GULP1, LAMC1, IAH1, HSPB1, RNF103, DLG5, SPP1, RNF11, ADNP, COPB2, WDR1, RPL9, RPL35A, ATF4, MUC15, GRN, DSTN, KMO, ARGLU1, CDK6, PAFAH1B2, EIF2S2, ADHFE1, RPL17, NDUFB2, F5, PUM2, BRD4, HECTD1, FN1, HNRNPA3, FCGR2C, DEGS1, DICER1, VPS35, CTBP2, TRIP12, MESD, HTRA1, PPP1CB, SVEP1, HSP90AB1, VAPA, TPD52, CNPY2, TAGLN2, IRF2BP2, SEC63, MGP, RANBP9, PDCD6IP, ITGAV, SNX6, PGF, S100A10, ESYT2, TFG, TUBB4B, ROCK1, ITM2B, SLC19A3, ZRANB2, RPL7L1, SLC20A1, RAPGEF2, PON2, TPT1, AKAP13, GPX3, TMEM87A, COL4A2, CDO1, PSG7, ANXA1, NIPA2, MEST, PIK3C2B, RAP1A, ARL6IP5, MCFD2, IMPA2, MIF, CTHRC1, SRGAP2C, GH2, TUBB, TIMMDC1, DCP2, ARL5A, HBP1, SETD5, ZFP36L1, SIDT2, HSPA2, CSE1L, ATP5F1B, LATS2, SPTLC3, CMBL, MATR3, EEF1D, ARF4, COLEC12, IRS2, BZW2, POMP, LIFR, GNG5, FNTA, TPI1, MFSD2A, TXNL1, SLC38A2, TSPAN13, PSMA1, CALU, ARL4C, CD59, ANKRD13A, SNU13, GRHL1, RPS23, TBC1D1, ENSA, RPS17, PLA2G2A, CLIC3, FBXL3, P4HB, EDEM1, GDPD5, ADI1, RPS12, LGALS14, CTSC, GABARAP, SON, KRT19, DAZAP2, PTMA, SELENOK, NDUFAB1, IFITM3, TRAM2, DCN, ESRRG, CNBP, ASXL2, PUM1, PAPPA, BET1, ANKRD10, FCGR2B, VAV3, MT-CO1, DSC2, WDR26, EEF1A1, CCN2, VTI1B, THAP12, CELF1, CERS2, ZNF706, ERP44, FEZ2, PGM1, S100A9, DAB2, TRAM1, COL4A1, TGFBR2, CGGBP1, TAX1BP1, GNB1, TGFBR3, IGFBP3, RPS28, XPO1, YWHAG, IL33R, EIF3E, NDUFA13, CLDND1, RNASE1, S100P, NPC1, EIF4A2, CBLB, PTTG1IP, STAT2, HMGN3, COL15A1, HGF, EGR1, IDH1, PSG3, SORT1, COX6A1, TUBA1C, FTL, YAP1, B2M, GNAQ, PSMB2, RPL10, AZIN1, BTG2, VCP, ACTR10, SNX3, ITIH5, RABAC1, NEDD9, PSME1, INSR, CYCS, A2M, ZBTB38, CHMP4B, PIK3R1, POGLUT3, ZC3H11A, SPTLC1, HMGB1, TACC1, HSPD1, FAM171B, RRAS2, PLEKHH1, PPP1R15B, GDF15, ARHGEF12, NDUFB9, OCIAD1, TIMP3, RPS13, RPL41, WARS1, TRA2B, SLC25A16, SEC11A, CAPRIN1, ACBD3, CD63, PRKCSH, C1QA, HSD17B2, SRSF4, SF3B1, MAF, KMT2C, FKBP9, RRAGA, CAPN2, PSG6, CTNNA1, CDKN1C, PSMC1, SPTBN1, TENT5A, NFIL3, H1-2, TRAPPC8, RAB8A, CSH2, BTG1, KDELR1, TECR, C1orf115, SMPDL3A, PPP6R3, DVL3, MYLK, WNK1, NNMT, SERPINE2, CAPZA1, RAB1A, ATP10D, PXDC1, KCTD12, RHOC, RPL34, FAU, PRICKLE4, NME7, VCL, SDCBP, EBI3, SLC39A6, PSG2, HNRNPM, SLC38A1, MAN1C1, RPL36AL, SNRNP200, ABCD3, ZFR, DLK1, PALS1, UQCR10, TPM3, TMEM230, RAI14, GNS, LGALS3, MCL1, RAB18, ATP6V1G1, TUBA1B, SCARB2, GTF2A1, ZNF91, EML4, IFITM1, CUTA, RPS19, STRAP, MGST3, MRPL3, SDC1, FOS, KRT23, SERPINH1, TMEM50A, LMAN1, THOC7, ITFG1, ATP5PF, NOP53, UAP1, LGALS13, TGOLN2, RTRAF, TOP1, HNRNPR, OAT, LMBRD1, AK3, ZNF207, RAD23B, HEXB, COCH, WWTR1, CNOT6L, EZR, ABCG2, CD14, TPPP3, RALB, UGP2, PSMC5, HPGD, SLC38A9, HSPA8, RPL15, RPL22, YWHAQ, RPL31, CCNC, ATP5F1E, RPL27, UBR5, DNAJA1, EFHD1, RPLP0, PURA, SYNE2, LEPROT, ATP5MF, ABCA1, TFAP2A, ARPC5, AP3S1, ST13, RBPJ, C5orf15, SEMA3B, ADGRG1, EFEMP1, MTCH1, RREB1, PPA1, COL6A1, NOP10, EFCAB14, PSG1, RNF13, CCNDBP1, ATP5MG, SSR1, NFE2L2, SLC30A7, PSMB1, CCN1, SET, STT3B, RPS3, RPL14, HIGD1A, ATP5MJ, GOLGA7, SERPINB2, GOLGA4, CAPZB, CNIH4, ANP32B, HSD3B1, SPARCL1, TAX1BP3, RPL7, ATP6V1E1, PRDX6, LAMB1, ACTG2, XRCC6, DDX17, ATRAID, H2BC12, NUCKS1, MRPS15, EMP2, ZC3H15, DSG2, PSMD4, EXT2, SERINC1, HNRNPH3, SYNPO2, SRSF9, CPEB4, F11R, C5orf24, CARHSP1, ATP5MK, ASAP1, SKP1, SEMA6A, BASP1, CAPZA2, JUND, ENTPD4, LAPTM4A, RAB11A, TSLIG3A, PRRC2C, LHFPL6, HSPB8, GSTP1, LDHB, LIMCH1, DNAJB9, LAMP1, HMGN2, HMGN1, TMED10, CFL1, SUZ12, KLHL5, MAPRE1, ARL6IP1, HSP90B1, STK3, DOCK9, MACF1, PABPC3, ZNF117, PTP4A1, ENPP2, UFC1, TFPI, HTRA4, ADRB1, UQCRC1, CHSY1, UBE2B, DYNLRB1, PRDX3, HNRNPU, SLC39A8, GNG10, CDKN1B, ANO6, SRRM1, ARPC3, ACTA2, TMA7, MBD2, COL5A2, TAF7, DNAJC1, GHITM, NPEPPS, RPS20, TMBIM1, ADAMTS5, PSMB4, MRFAP1, FDFT1, YBX3, GDI2, HINT1, RPL32, SRSF6, SHC1, DAG1, SRSF3, RBBP6, SDF4, CNN3, ATXN7, DAZAP1, MARCKS, NUCLEOLIN, RC3H2, COL1A2, PDLIM1, RPS27, SLC16A4, RO60, CCNL2, ATP6V1A, FBLN1, EIF3J, TMED4, CYTH3, OSBPL9, CIRBP, EIF4A1, LRP10, PAM, IGF1R, RPL8, TCF25, PSMA2, HADHB, ERVFRD-1, PLIN2, KARS1, TNS3, COX5B, C11orf58, SLC19A2, CLIP1, B4GALT1, SRSF11, AHR, GPNMB, GLRX5, TSC22D1, ADAMTSL4, UQCRB, RRBP1, COX8A, TMEM123, UFD1, PRDX1, EMC4, YWHAE, PCMTD1, PAPPA2, ADGRG6, ISCU, RAB5IF, VIM, STAT5B, GLG1, DYSF, INSL4, ATP5PD, RAN, PARK7, IGFBP5, CLIP4, PTPRF, HSD11B2, GPX4, YWHAZ, XRCC5, VDAC2, ARRDC3, NET1, RPL11, ACTB, CDYL, SECISBP2, MAP3K2, HBB, VAMP3, LIPA, EIF4H, EID1, NXF1, NARS1, COL6A3, MFAP5, NPTN, EEF1B2, TGM2, PSMB3, RBMS1, TGFBI, LIMS1, MKNK2, AP3D1, EFR3A, CBX4, FNDC3A, RPS6KA5, RPL7A, ATP5F1C, SLC13A4, ERGIC3, EIF3L, RNF146, ATP6V1F, JAK1, PFDN5, TM9SF3, HLA-E, CD36, RPS4X, MAT2A, GATA3, RASAL2, SPCS2, GANAB, TM4SF1, IQGAP2, LGALS1, RPLP1, PPIB, ARL8B, FSTL1, CD24, EIF3A, TRIM25, EPAS1, TCEA1, CPM, COX7A2, ELOB, PSAP, HIF1A, NAP1L1, TLK1, IER5, ATP5F1A, PCBP2, ERRFI1, COL3A1, GNAI3, MDM4, TXNRD1, EDF1, MTMR4, STX7, SAP18, MAP1LC3B, ECH1, CD47, RPS11, NOP58, HEXIM1, LYPLA1, PAIP2, EIF3D, TRA2A, ZNF292, RPS14, DDX5, EIF4B, CLEC3B, CCT4, KTN1, DDX1, QKI, SRSF1, MT-ND2, COL1A1, PPT1, KAT6A, SEC62, RPN2, TBL1XR1, CLIC1, STK24, ID1, WDR83OS, PSG11, LSM14A, NCOA3, FAM13A, EIF3G, SFPQ, FYTTD1, RHOBTB1, CSF2RB, NEK7, ITGB1, RPL28, YPEL5, COX6C, TGFBR1, PCNP, GABARAPL2, PDGFRA, CPD, KRT18, SERPINE1, APOLD1, MCAM, DYRK1A, ITPRID2, WIPI1, AKTIP, BAG6, PTEN, RTN4, LYVE1, ADAR, NCOA4, BMI1, PDIA3, GAPDH, FAM120A, HLA-A, ACADVL, PHACTR2, TJP2, CCNI, CHD2, APP, DYNLT1, TMEM33, IL6ST, TBK1, SDHD, PMP22, KATNBL1, ITGA5, NDUFB1, DYNLL1, RPL3, CSF1R, BNIP3L, HNRNPA1, GORASP2, ETF1, NOTCH2, AFF1, ATP6V0C, ACTR2, EGFR, CAP1, EIF4G2, SORBS1, TIMP2, NECTIN3, MMP11, PPP2CA, PDCD4, ATP1B3, OSBPL8, RAC1, PEA15, U2AF1, UBE2L3, COPS2, TIAL1, SELENOP, VEGFA, RPL36A, CEBPD, MBNL2, NID1, TPM1, ENG, PRG2, ERH, KHDRBS1, CHMP5, HDLBP, ATP5PB, SNRPD2, VAMP8, FDX1, INHBA, RAP2A, RPS2

Column: pone.0034328.s004.doc-0-Assay; pone.0034328.s002.doc-0-Gene_Symbol; pone.0034328.s003.doc-0-Assay_name
Caption: dynamic range, limit of detection (LOD) and Cq variation at LOD are tabulated in **Table S3**  Calibration curves for RT-qPCR assays.(DOC)  Click here for additional data file
Genes (8): VEGFA, NID1, APOLD1, TAGLN, GAPDH, ACTG2, GPX3, IGF2

Column: pone.0034328.s006.xls-Table_S5-Unnamed_2
Caption: with the term (STB) placentas. The lists of the up-regulated genes (Tables 3 and **S5**)  RNA transcripts that were up-regulated in the SPB placentas, relative to the STB placentas, according to the microarray data (Mann-Whitney test, adjusted by the Benjamini and Hochberg method, adjusted p<0.05; continued from Table 3).(XLS)  Click here for additional data file
Genes (149): SLC7A8, RHOB, SORBS2, MBNL2, TMED2, THBS1, TMX1, TNKS2, ZC3H11A, GPATCH2L, HNRNPH1, CBX5, PCBP2, UHMK1, BMP7, AASDH, PLCXD2, SKP2, DYNC1H1, PALLD, NCOA3, TGFBR1, PPIG, TAGLN, MYH10, TPR, SDCCAG8, DAPK1, DNAJC3, SLC26A2, MATR3, RBM39, ESRRG, DHX36, ZBTB38, NUCKS1, CCND2, PTX3, UBE2B, CAPZA2, JAM3, MIB1, HSP90AB1, IGF1R, ATP13A3, PMAIP1, PLOD2, VEGFA, USO1, IL6ST, SRRM2, IFI16, ACTG2, HIF3A, SMAD5, AFF1, B3GNT5, TIMP3, SRSF11, ARFIP1, LMO7, NRP2, MSI2, NFASC, NFKBIZ, GJC1, CREB1, FBN1, RNPC3, TFRC, SEC14L1, EIF5AL1, RAB23, DNAJB14, EPAS1, SCAF11, SGPP1, LUC7L3, PRRC2C, FLT1, SVEP1, COPA, SYNE2, SYNCRIP, RIMKLB, CSNK1A1, OSMR, NBPF10, CLIC4, GPX3, RAB3B, SF3B1, GNA13, TFPI, TXNIP, HECTD1, FNIP1, CALD1, SYNPO2, FN1, USP16, PAPPA2, MCL1, MAT2A, ARHGEF7, NID1, CNOT2, ADARB1, HNRNPU, TOP1, FERMT2, DDX17, NKTR, RAB8B, ACTR2, FUS, IQGAP1, WDFY1, ADAM9, TAOK1, ZNF292, SPTBN1, PIP5K1A, SNX27, SERINC5, GREM2, TRMT13, ETNK1, MGA, EIF4A2, CRLS1, DHX9, SLC35E2B, IGF2, ZEB2, RBMS1, EZR, LAMP1, AGO2, RUNX1T1, ELL2, RBM5, PAN3, EIF3C, UBA6, PPP4R2, PIK3CB, HIPK3, ZNF638
